Source: Rummagene, which extracts columns of genes from supplementary tables. Genes are given as human symbols even where the study used another organism, and not in the table's order.

Genes (65): ATF4 BRCA1 BRD7 CARM1 CBX5 CCND1 CEBPA CEBPB CLOCK CREB1 CREBBP CTNNB1 EGR1 EP300 EPAS1 ETS1 FOXC2 FOXL2 GATA3 GFI1 GLI1 GMNN HIF1A HMGB1 HNF1A HOXA9 IFI16 IKZF3 IRF1 IRF3 IRF5 IRF7 KLF4 LHX1 MTPN NFATC2 NFKB1 NFKBIA NOTCH1 NOTCH3 PAX7 POU5F1 PRDM16 RBL1 REL RELA SIRT1 SMAD3 SMARCA4 SOX1 SOX3 SOX4 SP1 SP110 SPI1 SREBF1 STAT1 STAT2 STAT4 TCF3 TCL1A TP53 TRIM24 TWIST2 WBP2
Column: ACEL-20-e13302-s008.xlsx-TableS2c_-_TF_UP-Supplementary_Table_2c_Upstream_regulator_transcription_factor_analysis_of_upregulated_DEGs
Caption: diet, again showing consistent overlapping Gene Ontology pathways and upstream regulator transcription factors (Table **S2**)  Table S2  Click here for additional data file

Genes (70): ARNT ATF2 ATF4 ATF5 BRD7 CBX5 CCND1 CEBPA CEBPB CLOCK CREB1 CREBBP CTNNB1 E2F1 EGR1 EP300 EPAS1 ETS1 FOXA2 FOXC2 FOXM1 GFI1 GLI1 HIF1A HNF4A HOXA9 IRF1 IRF3 IRF5 IRF7 JUN KLF3 LHX1 MED1 MITF MTPN MYB MYBL2 NDN NFATC2 NFE2L2 NFKB1 NFKBIA NOSTRIN NOTCH1 NOTCH3 POU5F1 PPRC1 RB1 RBL1 RELA SMAD3 SMARCA4 SOX4 SP1 SP110 SP3 SREBF1 SREBF2 STAT1 STAT3 STAT4 STAT5A TCF7L2 TCL1A TP53 TP63 TRIM24 TWIST2 VDR
Column: ACEL-20-e13302-s008.xlsx-TableS2c_-_TF_UP-Unnamed_6
Caption: diet, again showing consistent overlapping Gene Ontology pathways and upstream regulator transcription factors (Table **S2**)  Table S2  Click here for additional data file

Genes (12): CTNNB1 ERG HNF1A KMT2D MED1 NCOA2 NFKBIA SIRT1 SMAD4 SP1 TCF7L2 TP73
Column: ACEL-20-e13302-s008.xlsx-TableS2d_-_TF_DOWN-Supplementary_Table_2d_Upstream_regulator_transcription_factor_analysis_of_downregulated_DEGs
Caption: diet, again showing consistent overlapping Gene Ontology pathways and upstream regulator transcription factors (Table **S2**)  Table S2  Click here for additional data file

Genes (11): ELL2 ERG HNF1A HNF4A IKZF1 IKZF3 NCOA2 PPARGC1A SREBF1 SREBF2 STAT5B
Column: ACEL-20-e13302-s008.xlsx-TableS2d_-_TF_DOWN-Unnamed_6
Caption: diet, again showing consistent overlapping Gene Ontology pathways and upstream regulator transcription factors (Table **S2**)  Table S2  Click here for additional data file

Paper: PMC7884048
